Source: Rummagene, which extracts columns of genes from supplementary tables. Genes are given as human symbols even where the study used another organism, and not in the table's order.

Genes (40): RAD51D PMS2 BRIP1 ATM TSC1 MSH6 CDKN2A NF1 POLD1 MSH2 MLH1 BAP1 TSC2 RET CDK4 FH FLCN SDHB MUTYH PTEN BRCA1 TP53 CHEK2 RB1 BMPR1A SMAD4 APC VHL CDH1 RAD51C MEN1 NTHL1 NF2 PTCH1 SDHD PALB2 POLE STK11 EPCAM BRCA2
Column: 41436_2020_922_MOESM3_ESM.xlsx-Supp_Table_4-Unnamed_8
Caption: the known high-penetrance cancer genes associated with the patient and/or family’s phenotype (Supplementary Table **S1**)  Supplementary Table S4

Paper: PMC7708298
